Paper: PMC11887800
Gene lists read by software from the paper's tables and supplementary files (Rummagene). Names were converted to human gene symbols, whatever the organism studied; row order is not kept.

Column: sciadv.ads0105_sm.pdf-0-Primer
Genes (16): EGR1 F10 F11 F2 F3 F5 F7 F8 F9 PROCR PROS1 RPS18 SERPINC1 SERPINE1 TFPI THBD
